Paper: PMC7580878
Gene lists read by software from the paper's tables and supplementary files (Rummagene). Names were converted to human gene symbols, whatever the organism studied; row order is not kept.

Column: v1.xml-Table_1-Gene
Genes (13): ANO2, CMIP, FSHB, GCKR, JMJD1C, RUVBL2, SHBG, SLC22A9, TP53, UGT2B15, ZKSCAN5, ZNF652, ZNF789
